Paper: PMC5872740
Source: Rummagene, which extracts columns of genes from supplementary tables. Genes are given as human symbols even where the study used another organism, and not in the table's order.

Column: nutrients-10-00322.nxml--Unnamed_0
Caption: the diverse characteristics of the transport proteins present in the intestine is summarized in **Table 1**  Characteristics of diverse di- and tripeptide and amino acid transporters expressed in human intestineSLC15A1PHT2PHT1HPT-1SLC1A1ASCT2/AAATb0,+ATTauTATB0,+B0AT1/HNDSIT1PAT1/LYAAT1SN1/SNAT3SN2/SNAT5SLC6A9CAT1y+LAT2y+LAT1LAT2asc-1xCTSNAT2
Genes (19): CDH17, SLC15A3, SLC15A4, SLC1A5, SLC36A1, SLC38A2, SLC38A3, SLC38A5, SLC6A14, SLC6A19, SLC6A20, SLC6A6, SLC7A1, SLC7A10, SLC7A11, SLC7A6, SLC7A7, SLC7A8, SLC7A9

Column: nutrients-10-00322.nxml--Encoding_Gene
Genes (11): CDH17, LAT2, SIT1, SLC15A1, SLC15A3, SLC15A4, SLC1A1, SLC38A2, SLC6A9, SLC7A10, SLC7A11
